Paper: PMC9116217
Gene lists read by software from the paper's tables and supplementary files (Rummagene). Names were converted to human gene symbols, whatever the organism studied; row order is not kept.

Column: benchmarkingextendeddata_bbac141.xlsx-GBM_FULL_DATASET-Gene_ID
Caption: Click here for additional data file
Genes (93): ABCA8 ACER3 ACO2 ADGRV1 ADRA1D AHNAK2 AKR1B15 ALK ALOXE3 AMER3 AP4E1 AQP4 ATAD3B BDP1 BUD23 C6orf120 C9 CCDC150 CCDC7 CD180 CD34 CEACAM5 CHL1 CHRNA2 CLEC14A CMYA5 COMMD4 CRACD DLGAP5 DLX6 DNAH2 DNAH3 E4F1 ECE2 EME2 FADS2 FGF13 FIGN FNDC5 FSIP2 GALNT10 GK5 GLT1D1 GRB10 GRIN3A KBTBD13 KCNJ18 KLHDC2 LAMA3 LSM1 LTN1 MAML3 MCM7 MIER2 NOTCH2 NOTCH4 NOX1 OR10C1 OR4D2 OR51E1 OR51F1 OR7C1 OR8U3 PABIR1 PAK5 PARG PITRM1 PLA2G4F PLXNA2 POLR1E PPEF2 PRDX2 PSTK PTEN PTGIR PTPN11 RARS2 RFX8 RTCA SCN10A SIPA1L3 SLC6A16 SLC6A18 SLITRK4 SRRT SYPL1 TANC1 TRIO TSHZ2 TYRO3 VWF WDR91 ZNF880

Column: benchmarkingextendeddata_bbac141.xlsx-GBM_FULL_DATASET-Gene
Caption: Click here for additional data file
Genes (95): ABCA8 ACER3 ACO2 ADGRV1 ADRA1D AHNAK2 AKR1B15 ALK ALOXE3 AMER3 AP4E1 AQP4 ATAD3B BDP1 BUD23 C6orf120 C9 CCDC150 CCDC7 CD180 CD34 CEACAM5 CHL1 CHN2 CHRNA2 CLEC14A CMYA5 COMMD4 CRACD DLGAP5 DLX6 DNAH2 DNAH3 E4F1 ECE2 EME2 FADS2 FGF13 FIGN FNDC5 FSIP2 GALNT10 GK5 GLT1D1 GRB10 GRIN3A KBTBD13 KCNJ18 KLHDC2 LAMA3 LSM1 LTN1 MAML3 MCM7 MIER2 NOTCH2 NOTCH4 NOX1 OR10C1 OR4D2 OR51E1 OR51F1 OR7C1 OR8U3 PABIR1 PAK5 PARG PITRM1 PLA2G4F PLXNA2 POLR1E PPEF2 PRDX2 PRPF31 PSTK PTEN PTGIR PTPN11 RARS2 RFX8 RTCA SCN10A SIPA1L3 SLC6A16 SLC6A18 SLITRK4 SRRT SYPL1 TANC1 TRIO TSHZ2 TYRO3 VWF WDR91 ZNF880
